Paper: PMC9496918
Gene lists read by software from the paper's tables and supplementary files (Rummagene). Names were converted to human gene symbols, whatever the organism studied; row order is not kept.

Column: cancers-14-04430.nxml--Therapeutic
Genes (5): ARID1A, ATM, BRAF, EGFR, RET
